Paper: PMC8191444
Gene lists read by software from the paper's tables and supplementary files (Rummagene). Names were converted to human gene symbols, whatever the organism studied; row order is not kept.

Column: 10875_2021_Article_1077.nxml--Genetic_defect
Genes (6): CD3D WAS BTK TNFSF13 ARPC1B CYBB
